Paper: PMC12636196
Gene lists read by software from the paper's tables and supplementary files (Rummagene). Names were converted to human gene symbols, whatever the organism studied; row order is not kept.

Column: 13048_2025_1822_MOESM2_ESM.docx-0-Target
Genes (6): CASP9 CCNA1 CDKN1A GAPDH PIDD1 SORCS2

Column: 13048_2025_1822_MOESM2_ESM.docx-1-Antibody_Agent
Genes (7): CASP9 CCNA1 CD34 CDKN1A GAPDH PIDD1 SORCS2
